Paper: PMC5530308
Source: Rummagene, which extracts columns of genes from supplementary tables. Genes are given as human symbols even where the study used another organism, and not in the table's order.

Column: mco-07-03-0315.nxml--Model; mco-07-03-0315.nxml--Unnamed_0
Caption: sensitivity 72.2% and specificity 72.7%. The overall performance of each model was reported in **Table IV**  Overall performance of each marker in differentiating well differentiated liposarcoma from lipomaC4BPBEPHB2GLS2HOXB7RBBP5RGS2CIITA
Genes (7): GLS2, RBBP5, C4BPB, RGS2, EPHB2, CIITA, HOXB7
